Gene lists read by software from the paper's tables and supplementary files (Rummagene). Names were converted to human gene symbols, whatever the organism studied; row order is not kept.

Genes (6): PTEN EGFR BRCA2 BRCA1 PIK3CA TP53
Column: Table3.xlsx-Sheet1-Unnamed_1
Caption: Click here for additional data file

Genes (773): TCF7L2 SMR3B SCRN2 RRP1B SHH RPTOR HMMR UBE2G2 ERCC1 VEGFC MYO10 DST SPAG5 ECHDC3 TMEM252 S100P KITLG DMD ZFPM2 PGK1 STXBP4 DLL3 FANCM ATXN1 PRKAG3 KMT2D CBLC MRPL13 CXCL10 CENPE LY6D HSPB1 MAPRE2 PXDNL MDM4 MRE11 TFF3 IL22 TRAF3 PTPRM DLGAP5 COL9A3 SUPT16H TIRAP JCHAIN GIPC1 NTN4 SELL TUBGCP3 IL1A SLC66A2 PTCH2 CTNNB1 LRRN3 BRIP1 PTN ELK1 CSF2RB LSP1 SIPA1L2 GABRP SPP1 S100B HORMAD1 PRC1 CDKN2C DYRK4 TACC3 OGFRL1 ZNF3 RBM24 CDC16 ALK ZWILCH PIGR HES6 CADM4 IRF8 MND1 ITM2A PKD1 CNTNAP1 CHEK2 TGFB2 SORBS1 SOD2 CCDC69 BRD4 TBCE ID2 KIF20A IDI1 MYC RUNX1 PKMYT1 ICAM5 TERT ATM SDC1 GLDC NF1 ERCC2 CHEK1 IL33 WASL LRP2 CCNE2 PPAN CSTB TACC2 BCL2 DCUN1D2 PGR DNAH11 EXO1 TNFSF11 RNF138 TRIM46 STAM2 KCNK6 ERCC5 LYPD1 CPS1 GPX3 SLC9D1 MYCN CENPA ADAMTS5 IQGAP3 IRF1 CLDN1 PTEN PEBP1 ADAM12 IMPA1 PRKCG LIFR PDGFRA HSP90AA1 RHEB CD1B COL17A1 ARTN ABCA9 VEGFA GBA1 MOB3B IL1RN TPM2 CDH5 GPHRA DESI2 IPO5 SEC23A SLC25A51 SFRP2 VGLL1 KIF18A PLK1 FANCI BUB3 TNNI2 IKBKB CSF1R TGFA PDE9A NEK2 MAP3K1 TMSB15A GPR180 GRAP2 GZMB DSC2 CDKN3 S100A1 MASTL ASXL2 FGFR3 AR ERBB2 GHR MTBP CLCA2 CHAF1B MRAS E2F2 EGFR SPACA3 PIK3R2 PIMREG ESCO2 PRKDC IL11RA SMAD6 CKS1B AKT1 NES GLIS3 ID4 CTPS1 PRRC2C PDSS1 RBL1 SCGB3A1 WWC1 EBF1 COQ2 SMC4 NFIB ADAM29 CLYBL CD3E DKK3 IRX2 SCARA5 TCOF1 EHMT1 EREG TRPS1 AXL NOTCH2 MSH2 VANGL1 DSG2 FMOD IL32 PI15 ART3 LTBP2 MYT1 FOXF2 WNK1 TTK PARP1 HCLS1 HAUS6 CDCA2 NRG3 PLAT E2F8 NUSAP1 ZFAND1 NFATC2 XPA IGSF10 SOX10 HMGA2 ASPM SEMA6D POLR1B NOTCH4 SIX3 RFC4 CD79A FANCC DNER ACKR3 CEP55 MTAP OIP5 DBN1 MDM2 CCR2 RASSF1 CDC25A KDM4C DNAJB1 XBP1 CDH19 CIT CHODL SNAPC3 NNMT ZNF707 NUDT5 SEC61A2 TMPRSS6 RICTOR TREM1 PKN1 CREBBP MAP2 TUBB3 PLAA DNTT ASAP1 CCNA1 CCR5 H2AX RHNO1 APOD ATR CCNB1 ERBB4 BIRC5 PDGFA SMCO1 GSK3B CD8A LAD1 BARD1 POLR1C GTF3C1 PTHLH CAMSAP3 MAD2L1 BAHCC1 SACK1D RAB20 ARHGEF9 COL4A6 USP2 PTX3 HASPIN CD3D ETS1 FABP4 KCNK5 NDC80 CDC6 GNB4 HS3ST4 EFR3B RAD21 FBXW7 LRP8 NCAPG NUF2 NSMCE4A KRT8 GRB7 SLC22A3 IKZF5 CT83 CCL25 NRAS CD3G PIK3R1 SCD GCNT3 ASPNAT UHRF2 SACK1B JARID2 CLIC5 HJURP ITPRIP SULF1 KANK3 RAD51B TMPRSS3 NDUFA9 ATRX GLI1 CARMIL1 CYP2C19 PLXNA2 RAD51 KIFC1 GLI2 BORA CNTLN XRCC3 AGT MATN2 CASP8 ING4 MELK ETV6 LGR6 GREM1 SIRT5 ARID1A CT45A1 PLIN2 WIF1 SIRT6 STK24 NOVA1 NOTCH3 WDR4 USP6NL FLNA PFKP ADRB2 KIF11 KDM4A EMSY PRKCB KHDC4 SCGB1D1 FGFR2 CKS2 PTPN13 MCM4 LRP6 WNT5B SP1 CARS2 SLX9 DUSP4 SLC2A3 ANKRD46 CCNA2 MSH6 EMC2 DDX39A CADM1 FAN1 SPAG17 RIF1 CDKN1B RAD50 ATG5 TMEM158 HMGA1 IKBKE UBE2C FAM43A RB1 MGP FZD6 ADH1B DMAC1 SPAG9 HDAC8 TEAD4 RRP1 CHST9 RPRM DSG3 EPSTI1 FOXA1 GTPBP4 MEI1 NDUFB7 BIRC3 SUMO2 DPEP3 CLSPN SBF2 IFI16 MYBL1 PUM3 UGT8 SPHK1 SPINT2 SMAD4 SUMO1 PLK4 NFKB1 DTX1 CD163 NFKBIA FLT3 IL6ST S100A9 PRB2 KIF2C CNTNAP2 ERCC4 U2AF1 SNX16 THBS1 PTK2 ATE1 MAPK1 SERPINA3 MSH3 MYB SSX3 SFRP1 VXN FGF1 PIP PRKCE MAP3K9 CCNB2 CNTNAP3 RBM17 ITPKC ZCCHC14 CASZ1 TRIM24 KLF8 NRG1 RASGRP1 DKK1 PALB2 FGF2 PTP4A3 CCL5 SMAD2 RASGRF1 MET ASH1L SEMA4C KRAS CCL28 LMNB1 KRT6A SCGB1D2 TENM4 IL7R ANKLE1 LAMA3 CDKN2B ARHGAP5 ITK CSN1S1 MAGI3 MMP7 IVL UGCG PDGFRB DCLRE1C FHOD3 IL2 SOX2 SMARCB1 MPZL1 RPS6 KANK1 NSD3 CHAMP1 BRCA1 PBK THSD4 UHRF1 MORC2 IL15RA CAMK2D MYLK2 CD52 MKI67 TOP2A NBN COMT SYDE1 CDC20 HMGB1 TP53BP2 AURKA FOXC1 NFATC1 TGFB1 SGO2 CDH1 NR4A1 PAK5 PIK3CG RAD51D AKT2 FOXM1 E2F1 SCRG1 IGFBP3 YWHAB ABCB1 MEX3A CD53 RELN AURKB STC2 CDCA8 FA2H ADCY9 LCP2 PIK3CA GIMAP7 WT1 SUMO3 CCND1 MASP2 UBE2T KCNK15 PCID2 RIT1 CADM2 BUB1 RSU1 VEGFD BRCA2 PRMT2 LRP1B ARHGEF7 NOTCH1 SMC1B BTN3A1 STAT1 SERPINE1 KIF23 FAF2 GRTP1 PDXK BIK ATP5F1C NOTUM BMAL2 FOSL1 KIF18B AMER1 CBS IGF1 MMP9 FANCA CXCL2 TRIB1 CCL4 CTNNA1 NEFL FOXD1 KCNK9 GATA3 NRG4 GSPT1 TPX2 DDIT4 FANCF KCNK12 AKAP3 RET ARAF CDKN1A TNFSF13B INPP4B MAPK13 ATP11A GBP5 AKAP9 RHOB TFDP1 BRAF MTHFR CCDC77 DSCC1 FGFR1 SIDT1 SEMA3G ANLN NFKB2 KIF5A SERPINB5 HACL2 SIRT3 RUNX1T1 ADAM9 TP53 RAD51C AKT3 MEGF11 EOMES JUN RAP2A SMAD3 ARHGAP24 ZWINT JAK2 ZHX2 RCL1 RAD54L TOX3 TLR3 BLM FANCD2 GDAP2 GZMK GTSE1 RMI2 CXCR4 RNF8 NET1 NINJ2 KNL1 RRM2 WDR37 PSIP1 MBP TSHZ2 DPYD CHL1 SRC NCSTN AZGP1 ESR1 PSTK EPHB3 AGFG2 ANKRD10 CXCL13 SPARCL1 PEX14 AQP3 JAK3 MATN1 PIM1 FYN MMP16 CELF2 ERRFI1 CALML5 PPL DSC3 VPS45 SLC4A7 MAGEA2 PTPRC PTTG1 DDB1 FAT1 SEC61G NDRG1 CCND2 ARID1B BUB1B HDAC7 APC TNRC6B BCL11A CD4 CDCA5 CCNB3 HCN1 TAF3 WWOX DLL1 MAMDC2 PTGS2 GNA11 CUL4A COX20 KMT2C CDK1 SIRT1 KIT PSMD4 STMN1 TRAF1 FZD9 ACADSB KDR KIN UPF3A SKA3 PSMC3IP DTL MSX1 LIN9 SFN ERBB3 ADHFE1 RRAS2 CXCL8 AGPAT3 INHBA SPC25 HRAS HSF2BP COPB2 CCNE1 KIF14 HIC1 COL14A1 CENPF MYBL2 GNAQ RPS28 FANCL GPNMB FERRY3 DZIP1 MGMT CDKN2A
Column: Table1.XLSX-Sheet1-Unnamed_1
Caption: Click here for additional data file

Paper: PMC9763624
